Paper: PMC4744715 (part 2 of 3)
Source: Rummagene, which extracts columns of genes from supplementary tables. Genes are given as human symbols even where the study used another organism, and not in the table's order.

Column: IJC-137-2296-s012.xlsx-Total_gene_list_for_Venndiagram-MiR-302b_c_d_a
Caption: Supporting Information Table S3  Click here for additional data file
Genes (1643): RIC8B, COL22A1, CASQ2, PIP4K2A, CPAP, CHRFAM7A, EEIG2, NANS, RB1CC1, SYMPK, MYOZ2, NKAIN3, MLH1, MAGEH1, PARPBP, TMEM260, PCDHA5, RPS15A, CTSS, CPOX, DYRK2, TDRD1, FDXACB1, TIAM1, LGALSL, HAUS2, SNX14, SMARCD2, TBC1D15, SCN1A, FSIP1, RPAP2, RTL4, SLC6A15, PRMT8, MRPL46, RABIF, LIX1L, ANKRD45, RTN4RL1, TRIM9, S1PR1, MCM10, PGM2, GPNMB, BCCIP, PCDH15, NHLH2, IPO7, MS4A14, SPATA6, DNAI7, ANKRD44, TNIK, NTN4, FANCM, STK33, MPZL2, TPD52L2, ZDHHC15, GPR6, MPDZ, FAU, CIAO2A, MRC2, SPOPL, ADAM18, EPSTI1, DCDC2, CIBAR1, GDE1, MAGI2, ZMYND11, TCEA1, RAB23, ZNF474, PATJ, SEPTIN7, GLUD1, CRNKL1, TTC27, HECTD2, SQSTM1, RBM4, RANBP6, ZNF572, SUV39H1, PHKA1, BUB1, SLC35D3, EMILIN1, ATP6V1B2, LMOD3, HNRNPC, RNASEL, WHAMM, RSBN1L, MTUS1, TTC39C, SERF1A, CYB5R1, DRAM2, TGM2, PPHLN1, FAM50B, CRTAC1, LATS2, PPP4R3B, TMEM91, PON2, ATF6B, F2RL2, PAK6, TSEN2, ATP6V0B, KITLG, CPA3, RUNX1, TAGLN2, KCTD14, ZBTB47, SLC40A1, TMEM135, RABEP1, WBP2, MYT1L, SUMO1, TCHHL1, NUMA1, TWF1, GBP2, KMT5B, MDM4, GOLGA6L9, CCNJ, RBL2, PRDM4, GDAP1, MYO19, ACVR2A, FAHD1, TOX3, RGMB, UQCC4, MLLT10, DMXL1, TRIM7, AUNIP, IGSF5, UQCC6, AHNAK, AFF4, NDUFAF3, MCL1, CYB5B, TANC2, KDM6A, SNX4, TTC7B, MED17, PTPN21, PIBF1, BCL6B, PLSCR4, CUTC, KDM7A, SUSD1, COPS8, CEP250, LRGUK, DNAJC8, SMAP1, DSEL, ASF1B, KMO, ZNF25, NUBPL, WDR37, DNAJB2, NELFCD, TSEN34, MIGA1, PPM1D, AZI2, BEST3, IRF9, CCDC30, CRIM1, ORC5, VLDLR, TRUB1, SHOX2, PTPRK, BTG3, MKRN1, WDR45, RPS27A, POC1A, ABCG4, SAXO1, ZFAND4, MARK1, CEP55, CLDN1, EIF4E1B, MASP1, MXD3, EBF2, ZNG1E, DESI2, CXCL14, TMEM68, CAPN2, GRIA1, SPICE1, CAPN7, RNF10, RPP30, ANKRD50, ALDOB, SUZ12, PPP3CB, XG, MYL12B, CCDC89, ZSCAN5B, SIRT1, RBL1, RAB27A, TRAF4, GMCL1, PDE8A, CFL2, EZHIP, CLCC1, ERLIN1, USP48, ME1, CKMT1B, ZNF879, FUCA2, KATNBL1, MSANTD4, IGFL3, RUNX2, TOB1, ENPP5, PHF11, ERBB3, API5, MRPL18, DNAJC13, SPATA18, CREBRF, CRB1, POLK, PAPOLG, JAZF1, PIGM, E2F7, APOL1, ADGRL3, ECT2L, ILDR1, IDH3B, HTRA3, PAK5, PCDHA11, SLC2A2, GCNT3, TAGAP, DNAJC3, UTS2B, CDCA7, PDP1, COL15A1, KNSTRN, PALS1, TRIB1, MTCH2, PRDM2, PPARGC1A, GOLGA8G, COL4A5, KPNA3, BICRAL, RBM44, NR2E3, LTAP1, AICDA, FMR1, FKBP9, BRMS1L, LRRC66, HNRNPUL2, MBNL3, FLI1, TEX2, UBE3D, PARP12, PALMD, INTS9, NEO1, LYST, FOXJ2, MAP7D2, NKTR, ASAH1, HMGCLL1, MYD88, NHLRC3, FBXO21, RAB3GAP1, TIPARP, FAM219B, SETD6, HCFC2, PIGF, TMEM217, MSANTD3, ITGB3BP, SPRYD3, ADAM28, BOC, PLD2, LHFPL3, TEDC2, TBC1D4, USP42, CD44, EPB41L4B, MAP2K7, USP24, DENND3, PCDHA4, IRF2BP2, MAPK9, VPS26C, CCDC141, S100PBP, FNDC7, PURA, PPARG, NR2C1, STRIP2, MAB21L1, FCRLB, FASLG, MRS2, MAGI3, MSTN, NACC2, SBDS, TTC6, CLASP2, MAP3K2, LEF1, FLG, ZNF367, DPYS, CEP135, ATAD2, GOLGA7, GSS, STAT5B, ZBTB7A, SLC6A14, CDK15, CCDC66, PCDHA9, PCDHAC1, SNX20, PSMA1, ZNF597, CD164, H2AZ2, OSBPL11, OTX1, UFL1, SERPINA10, CEP70, APBB1IP, SGCE, CDCA2, MRPL24, YWHAQ, RMDN1, SLC49A4, CROT, PPP1R1C, TANC1, SLITRK3, NLRP3, MATCAP2, RPE, NOTCH4, TNKS2, ZFP36L1, BLOC1S6, KDM8, KCNMA1, DPF3, DCUN1D4, CORO2B, PPP1R3C, PTP4A1, PUS10, CELF2, PPIH, UBR3, CPSF7, RANBP17, MDC1, PBRM1, PLEKHA8, TMED5, CCNE2, PKD2, CISD1, ORC2, ARFGEF3, RET, TSLP, DORIP1, RAP2A, BAGE, LARP1B, SNX13, PGGT1B, FBXL4, PTPMT1, DOCK5, PPFIBP2, TFAP4, COIL, PPP2R5C, PAK1, P2RX7, ZNF629, CCDC102B, PRRG1, P2RY14, CETN3, ZNRF3, XPO7, RAB11FIP5, SMARCC2, PLEKHA1, PLCB1, DIP2C, SPOP, APLF, TET3, TMEM232, KCNN2, PRR23E, PIK3C3, PIP5K1B, LYPD6, KIF26B, SLMAP, SENP1, USP45, HOXD8, SOWAHC, SOX2, TWSG1, DNAJC5B, FUNDC2, TMTC2, MYO3A, DNAJC24, MTERF4, UROD, LAMP5, RAB34, MRPL2, TAF8, RPL30, OSGEPL1, TRAM1, TXNDC8, AGGF1, KRTAP1-3, PTEN, GDAP2, SFTPA1, MED28, E2F5, SUN1, PKN2, SEC24D, RDX, KLB, TNFRSF1A, ABCA10, CNTLN, CLEC2B, GUCA1C, TCTN1, ANKRD55, MAEL, ANKRD40, WDPCP, SCIMP, SASH1, EXOSC7, MBTPS2, SEMA4F, TMEM65, TRIM33, ZNF462, ACTL6A, DNAJA4, ACTR1B, FEZ2, APOBEC4, PRTFDC1, SNX6, YY1, GOLT1B, CT55, RCC1, ARL8B, DNAJB9, TFAP2D, CLGN, RNF103, MCCD1, NPM1, L3MBTL3, RABGAP1, DNAJC27, DIPK2A, MAGI1, MRM3, IHO1, MMP24, HMGN3, VSX1, NTRK3, CMPK1, SLF1, TCAIM, PCDHAC2, VEZT, PRRX1, CDC40, POTEA, RPS6KA3, C1orf94, GOLGA8A, NARF, ZNF800, STX16, ABCG2, LRPPRC, STEAP4, TMEM64, BTG1, NEUROD6, AHI1, SLFN5, RPS6KA5, GPCPD1, CDK5RAP1, SNX9, LAMA3, ADAM22, TMEM140, LVRN, PCDH9, ABHD13, CYP3A43, MYEF2, DGKG, PCMTD2, ZSCAN12, SDHAF3, HPGD, CKS1B, PRPS2, SYAP1, PRRG4, NCOA3, KMT2A, PRSS35, NECAP1, ARL4D, REEP3, FAM171B, DCAF12, MTARC1, NACA, CDC23, MYO1D, DCAF5, C4orf33, GZF1, RBMS3, ZNF512, SUCLA2, STYK1, GPM6A, AGTPBP1, LYRM1, SPCS3, OXR1, PDCD2, GRIN3A, AIG1, IKZF1, PRIM1, EPHA4, SEC23IP, ANO6, ASF1A, HAUS8, SRRT, ZNF318, NOTCH2, LAMP2, GABPA, CPS1, EMB, WSB1, ESYT3, CCNG1, FYCO1, SKA2, HOXC9, ALDH3A2, RTN1, CYB5R4, GALK2, TRIM6, DCTN4, KICS2, MKNK2, GCOM1, TLCD3A, UBE2E2, AIMP1, PLAC8, CMKLR1, TMEM50B, SGMS1, SKIDA1, PARP9, GPR34, PFN2, MANEA, CPNE1, HOXD1, GLO1, PEX10, CUL4B, P2RY10, SGIP1, C18orf32, C9orf85, UBE2Q2, CCNA1, RABGAP1L, XAF1, PBX3, RAB10, SZT2, CLEC5A, RBBP7, QRSL1, FGD5, EDNRB, DPP8, PDPN, CEACAM8, DYNC1LI2, PRDM8, GANC, NELL2, TFG, ZNF709, DDX43, CYP27C1, MALT1, TNRC6A, RPS6KA1, MYB, SLC17A6, ADRB1, G3BP2, SCN3A, RSRC2, TTI1, CUL4A, CRTAP, ACBD5, ZC3H11A, TRIM36, CR1, SEC23A, ATP10B, CTSA, DST, SLC35A5, PRR11, KIN, RNF38, BTN3A1, CHRNA7, TXNDC12, PALM3, NME7, IGDCC3, H2AJ, PAF1, RNF180, TET1, FYB1, MMS22L, CYBB, DOCK8, UBR5, OR51E1, TAOK2, GALNT3, NOCT, CENPO, SRPRB, C11orf58, DACH1, LAMC2, BACH1, CCDC7, ZBTB8B, H2BC5, DRC8, RGS9BP, WDR72, ZNF454, SHCBP1, TSC22D3, DNAJC9, FAM86B2, CFAP43, SEL1L, RBM42, TFEC, CXCL1, SLC27A2, VPS50, HSD17B7, SLC16A14, ECT2, LRIT1, DCDC1, MSL1, PCDHA8, PAPOLB, NR2E1, GPR12, SLC25A26, ZNF655, COG5, ANKUB1, RFX3, SI, ZNF226, MED8, TENM2, CYP4V2, HS2ST1, FANCD2, BCL10, MICA, HAPSTR1, PCDHA3, ABRA, SOCS5, RYBP, DENND5B, IFT88, CPD, CXCR2, PCGF5, PBOV1, ATP9B, RNF212, NIPAL4, PLXDC2, AEBP2, RCOR3, SLK, PTPN12, TET2, CNN1, SNRPN, PLAG1, SYT9, SERP1, CLCA2, SAR1B, CDH17, TXNRD1, LONP2, TCEAL2, C8A, EFCAB5, CNOT3, GPR137C, WDFY3, CHN2, GIMAP5, SLC39A8, ACVR1B, SHC4, MPP4, SDCCAG8, MPHOSPH9, XPR1, VEGFB, PLSCR5, ASB14, C1QTNF7, KIF5B, HORMAD2, MBLAC2, PDIK1L, PUM2, HERC3, PCDHB3, MCTP2, TLE1, EPCAM, UBE2G1, IL23R, HMBOX1, TMEM202, HIPK3, CFLAR, ZNF77, LRRC20, ARPP21, DLD, ALCAM, PPA1, CAMK2N1, EPHA5, ADSL, IMPG1, RACGAP1, CD53, ZBTB43, ZC3H13, NOL8, CHTOP, SNX21, SEMA3C, SETD9, SEMA3D, NBEAL1, MAP1LC3B, ACSS2, RRM1, PTHLH, ABHD15, CMAS, ARHGAP36, ELAVL2, VAV3, IQCH, PTCHD1, MINK1, ZDHHC8, YTHDF3, GGTA1, HSP90AA1, TRHDE, THSD7B, MED26, RPS20, RGSL1, STIM1, STBD1, PRDM10, PCDHA10, ALG13, TSHR, ARK2N, NEK9, JPT1, ICE2, RNF149, AJUBA, QRICH1, UNC80, KMT2E, POFUT1, DTWD2, ISM1, ZFPM2, PXK, SUCO, LY6H, SYNC, JRKL, PLCL1, LMO3, FCRL5, SHPRH, CLK4, RP2, KDM1B, ACAP2, TMEM86A, ZNF799, GTPBP4, NR4A3, SLAIN2, FNDC3A, RGS20, RNF6, POC1B, C6orf15, TBC1D20, TDG, NMI, ERCC5, POLL, CHURC1, KPNA2, EDN3, CRTC2, GHITM, ITGB3, MTCP1, PCDH20, RBM34, PPP6C, ACSBG2, POLQ, KERA, PARP8, PRSS16, NCOA7, TENM1, COX20, PTPDC1, CSGALNACT1, PLEKHF2, TIMM9, KBTBD8, ENOX1, PIK3CA, PCDHA12, PDGFD, FCGR2B, RAD51B, SMARCA2, CACNA1E, YPEL4, ARHGEF10, DUSP2, LIG4, PNLIPRP3, PTPRO, DYRK4, RGL1, FNBP4, HSD17B11, LIPG, EIF2AK4, QKI, KLF9, COMMD3, NUP205, PHF3, IFIT1, TIMM17A, RELL1, RHPN2, HOOK1, DAZAP2, HS3ST4, AFG2B, RAPGEF2, IRAG2, DLAT, ZFP90, SPACA4, MYO1F, FBXL17, LAMP3, KLHL7, SYT6, ARHGEF3, LPP, SCARA5, CARF, CUL5, RIC1, NEUROD1, FZD6, LEFTY1, SLIT3, GPR158, MFAP5, GLUL, LRTOMT, LCA5L, POU2F1, LYSMD3, BMPR1A, ARMH3, SNCAIP, SLC16A10, TNFSF10, PWWP3B, FIP1L1, KIAA0586, ZNF473, ADIPOR1, MRPL47, PCDH19, SYT14, WDR5B, PLK4, PAPOLA, UBE2W, DNAJA2, ITK, WBP2NL, EMC6, GLIPR2, SLC37A1, TARDBP, ITFG1, RASGEF1B, BRF2, MUC7, ZNF410, TGFBR2, MLLT6, PSMD11, ANK2, EEA1, SEC16B, GPN3, B3GALNT1, TMUB2, ACTR10, CAMTA1, ANKRD11, ZNF319, ST7L, POLR3C, PRELID3B, TUBGCP4, CIB2, C2CD4A, FOXL1, PTTG1IP, MUC1, BCL6, MTUS2, PRELID2, TMEM131L, MIP, OGG1, SSX2IP, HS3ST2, RCL1, GSTM3, RETREG3, TNFAIP1, PCDHA13, CLEC4D, RBM7, THAP2, DCAF4L1, ARHGAP11B, CATSPER2, RBM46, TBCEL, CDH7, RIF1, SCUBE2, NR1H4, SNURF, ARL6IP6, SFT2D1, GNPDA2, CEP97, LSS, RECK, DHRSX, MS4A4A, GTF2I, KLHL18, CCAR1, RRAGD, AMBN, ANKRD29, PGBD5, LMAN1, PPIP5K2, CAB39, PTGER4, CNGB1, RSBN1, RMC1, ZNF385A, TRPC1, CCDC15, LGR4, TBC1D8B, PCSK2, GOLM2, UNK, CADM2, JAK1, RAD18, ACTBL2, NPAP1, PCDHA2, LCOR, SP100, DCLRE1C, PLEKHG1, ZNF239, KCNJ13, RYR2, ARHGEF17, HDAC9, YPEL5, H2BC3, GRM5, BNIP3L, C9orf40, SEPHS2, RIT1, EIF2B2, ARHGAP18, SLC1A6, RAB5B, PRPF38A, TOX, WAC, POMP, ARL4C, MTURN, TMSB15B, YWHAZ, RALYL, CIPC, EIF2B5, NFX1, DMP1, GABPB1, PLA2G3, LHX6, HERPUD2, ADI1, OCRL, SCN2A, EIF2S1, DENND6A, ZCCHC8, ORC4, APP, FAM13B, NPC2, KCTD18, ZFHX4, POGZ, GLA, ATP6V1G2, ARHGAP30, TMEM267, FAT4, GABRR1, RAB11A, LRRC10, ASPH, HP1BP3, RPL37A, CCSAP, SAMSN1, POGLUT1, YTHDF1, SPAG1, ACOT11, DCTN5, RND3, ZSWIM6, RFLNA, IL17RB, KMT5C, CILK1, DCAF6, PPP4R3A, THUMPD1, TMT1A, HELLS, PDE12, TMEM100, PHRF1, ZNF697, GARIN1A, SNX18, TRIM44, C18orf54, RNASE4, FOXL2, XPO1, KCNJ8, PPP2R3A, BTBD6, PEX11B, RTKN2, GFM1, CDK1, SLC16A9, ZNF266, ZBTB9, SENP2, ATP7B, TRPC5, TMEM132A, USP32, ANKRD46, IQCK, SLCO3A1, C5orf22, AKAP9, MYCN, SAMD12, TGFBR3, FKBP7, BTAF1, WNK1, PCSK6, OTUD1, HAUS5, BHMT, IRF2, TMEM185A, SYCP1, YAF2, ZNF501, CA12, SERPINH1, LHX8, MOSMO, C3AR1, SMNDC1, FAM13C, ADRB2, FRMD4B, RRP36, FIGN, KRT4, SLC15A2, CLDN23, SNRK, ABCE1, TUSC3, SPMIP6, STK17B, THAP5, ZNF280D, TSHZ3, ZNF638, ZBTB37, ADAMTSL5, MAPRE2, BID, ASAP1, PPM1L, OSTM1, CT83, TRAPPC14, ISM2, ZIM3, MFN2, PDCD4, TMEM123, IPO4, ENAM, SRSF12, CLSTN1, GCFC2, BUD23, HABP4, EGFR, SH3BP4, EXPH5, AHR, TRIM68, PFKP, ZBTB33, NFKB1, ZEB1, SYTL4, PRKACB, CRACD, PANK2, LEFTY2, BRWD1, MACIR, UBE3C, MCMBP, FAM177A1, E2F6, DSC2, DTNA, CHRNA1, SMIM3, GSKIP, SNAP47, PUS7L, MTF1, MYO9A, SIRT5, NT5C1B, DENND2D, ZBTB5, MRPL43, PLK2, PCNP, DCUN1D1, SPATA6L, GTF3C3, NRCAM, NHSL3, THEMIS, NUDT12, NR4A2, DCC, EIF4G3, SRCIN1, ASB5, RSF1, PLAC1, KLHL22, SLC44A3, ZNF804A, MAST2, CYYR1, INTS6, SLC45A2, HSPA9, LRRFIP1, NAGK, CNOT6, DYNC1I2, CHRM2, NDUFB5, TOPORS, EVPLL, RPGR, WFDC1, SIRAL2, CFDP1, UBE2QL1, STXBP1, ZNRF2, AIFM1, PLEKHA3, ZFYVE26, DIAPH2, ANGPT2, AKAP5, ADAM9, GNB5, GLIS3, IDI2, CYB5D2, ARL4A, HFE, NAPEPLD, MEIS1, FEM1C, OMA1, CXCL8, ACADM, NHLRC1, SLC17A1, CACNA2D3, CRYAB, SS18L1, MIMS2, QTMAN, MTMR3, KDM2A, PRKCI, RGMA, ZFP1, INTS8, UBE2B, VDR, MYBL1, HMGA2, HLA-DQA2, EPS8, ST3GAL5, MYO15A, CUX2, KCNT2, NSD1, DRD1, PHC3, TNS1, OLFM3, SLC35F5, ZBTB11, OPA1, SLC66A3, GFOD1, AKTIP, TRIR, CD24, NELFE, CEP76, AVEN, SLC5A12, MAP3K1, SLC6A13, ZNF664, VPS45, CYP26B1, OPN5, LTA4H, RNH1, ARID5B, RELA, SPTLC3, PPP3R1, CMTR2, MTRFR, TMED7, MARF1, PGRMC1, YTHDC1, TPD52L3, SETBP1, DNAAF1, CALB2, GOLGA1, GABRE, MTMR12, METAP1, GLDC, DOCK4, FBXO48, JAKMIP1, MED12L, SLCO1C1, DMTF1, DNM2, NF1, FYB2, MPC1, CNOT8, PRIMPOL, FASTKD3, CALD1, C9orf72, HPS5, PCDHA6, AK2, UNC13B, ATF6, MEIOC, CDC6, PAFAH1B1, PCLO, TBC1D7, GRHL2, DRAM1, HMGB1, WNT2, VWA3B, FBXO11, DYNLT3, VPS35, GRAMD1C, MEGF11, FBXO39, FOXP1, GOLGA8F, SLC14A1, ZNF507, ZNF197, C2orf69, TAF1, RFK, PRUNE1, GARIN1B, PYCR2, GPBP1, CD36, SOS1, ATXN7L1, EGLN1, RAD23B, TRIM62, PRR16, USP16, LRP2, COL19A1, BTBD8, AZIN1, PPIL6, B4GALT3, SRSF3, KLF3, UNC5D, SERF1B, TMEM128, ANXA3, TXNIP, TMX1, LDB3, TRDN, TSSK1B, PBK, B3GALT2, CTHRC1, PAM, CLIP4, TRIP11, PHF12, THSD7A, ALG6, DR1, BARX2, ARHGEF7, OFD1, PCDHA7, YWHAG, MAP3K14, ATPAF2, FNIP2, ENDOD1, ZNF230, PPP1R10, PRMT6, AP4E1, TM2D3, GIPC2, AMER2, FDCSP, RASSF7, THAP6, SLC39A6, ANAPC15, CNTNAP5, ARID4A, PPP2R1B, CD69, CCDC197, NAA16, GREB1L, DPY19L3, SFTPB, BCL2L15, TNKS, DAG1, COQ9, KAT2B, UBL3, SLC39A9, CCDC150, PNN, DERL2, MMP23B, LRRC4, THRSP, MYCT1, SAPCD1, LUC7L2, ZNF260, ST8SIA5, RAD51AP1, ATP5MC3, ZCCHC2, ATP7A, SCD5, MRPL11, ZNFX1, UBR1, ZNF362, FMN2, CRHBP, PDGFC, MNT, CAPZA1, FGD4, ARL13B, CILP, MYH11, VSIG10L, ITSN2, STX2, C3orf18, CNRIP1, FZD7, CYP1A2, OPHN1, TBC1D22B, MARK4, SPATA1, PAX9, SYNE2, NID2, SKP1, TIMP3, DDIAS, PLEKHS1, SRSF1, FAM181B, ZNF532, RNFT1, ELL, PCDHA1, TCF7L2, CMTM1, GMCL2, TMEM62, ZNF292, IRAK4, CSPP1, OBSCN, GDF11, EXOSC3, MBD2, TXNDC17, TMEM25, FCMR, AGTR2, ZKSCAN1, ATP1B1

Column: IJC-137-2296-s012.xlsx-Total_gene_list_for_Venndiagram-MiR-367
Caption: Supporting Information Table S3  Click here for additional data file
Genes (1004): VPS50, CNIH1, IQCJ, SFI1, TRIP13, DCAF7, DEUP1, AJAP1, FOXP2, LMO2, FAM20C, TAF1, RGS17, PSMD5, MEI1, C2CD4C, COQ10B, TBC1D30, DOCK4, GOLGA8A, CADM2, SP140, NPTN, FBXO11, VSTM2A, ELP2, KCTD2, MFF, PTPRQ, PSMA8, ALDH1A3, ZNF230, ZNF350, PHLPP2, MFHAS1, DNAJC30, VPS54, DNAAF9, MIER1, DMRT2, RANBP9, RPE65, GOLGA1, TBL1XR1, TMCC3, HAS3, ATP2B4, ZNF451, PITPNA, ADRB1, BCL11B, CNTN4, TMTC4, DCAF6, E2F5, RNF44, HHIP, ARL2BP, CCDC73, C2orf69, GPC6, PITPNM2, PLPP3, LMNB1, ARRDC4, CSMD3, LMNTD1, CTCFL, PHOX2B, LRRIQ1, SLC47A1, FBXO33, KATNIP, LAP3, NEUROD1, TMEM229A, G3BP2, PCOLCE2, FDX2, CEP41, GRIA1, COL19A1, PGK1, SLC12A5, PMEPA1, SAMD8, EIF4E, CCDC89, NRXN3, GPN3, PPFIBP2, ADM, ZDHHC11, CHM, TRIM5, RBM47, SLC24A1, NOVA1, REV3L, GPD2, TRPM6, ARFGEF1, VPS36, DNAJB12, KLK12, MPP1, CMKLR2, NAV3, ZNF716, MPP7, MYO5A, ZNF287, ARHGEF17, GULP1, STX17, REXO1, BCHE, GALNT17, SLC2A3, SLC39A12, KIF1B, CCR9, YWHAZ, S1PR1, NOL4, HAS2, FBN1, OAZ3, PDIA3, PEX5, RAG1, MAP1B, COX20, RGL1, GLYR1, ADAM10, CCNJL, ADGRG6, HRNR, SRSF3, ASB5, MED29, PAX3, HSPA8, TWIST1, ELOVL4, PWP1, ME1, IDH1, MCL1, SCD5, AURKA, NCOA7, SPOCK2, HIVEP1, VCAN, DAG1, KIFBP, SYPL1, GHR, SKIDA1, TRIO, TIPRL, ZDHHC5, PRDM5, PAPSS2, RNF103, BAZ2B, ZNF544, AIDA, RBMS3, ZFP82, FHIP2A, ZFC3H1, SHOX, CBLN4, DOCK9, LATS2, MYNN, NAA16, C7orf25, PLBD1, WIPI1, CXCL11, RNF141, PBLD, FMN2, GRM1, MFN1, ZNF721, TMEM167B, PLS1, OSGIN2, ZNF638, CNRIP1, NSUN6, ARMC2, MTF2, CASD1, BNIP2, FZD6, ERC2, VASH2, SMAD7, GATAD1, EPHB1, KMT5B, NRF1, TBC1D8B, COL4A6, NR3C2, SNN, HEATR1, H3-3A, PRR15, ZEB2, PIK3AP1, DKK3, ANKDD1A, ROBO2, NEFL, USP54, NKAPD1, ZNF17, CRHBP, CCDC152, ABAT, TPM4, MTRR, MAN2A1, LRRC1, FAM110B, MTRFR, ATP6V1H, KIF5B, CRLS1, SGPP1, PCDH11Y, FARP1, POLK, CCNG1, CCNC, GPR85, NKX2-3, ETFA, EDRF1, STARD13, MARF1, ZBTB40, CETN1, KLF6, DOCK5, BAALC, ZNF207, GIMAP4, LYST, HES6, ZNF516, PRDM13, CSMD2, CACNA1I, SYN2, PPCS, PLGLB1, SMARCA1, CLDN11, BTLA, TRAF3, MYO1B, MEIS1, ACSM2B, CABS1, ESCO1, PKDCC, TMEM255A, ERAP1, NPHP3, IL33R, TMF1, CFAP91, RBPMS2, SLC12A2, AIMP2, STK39, YIPF4, FAM135A, IFIT2, PTGER4, CES5A, GABRA1, TET1, GRM7, CRACD, ZNF605, CDON, JPH2, DYNLT3, RNF4, RGS3, ING3, SLC6A17, ZIM3, ING2, ANAPC13, UPF2, DAAM1, TESK1, SYNJ1, PIK3R1, RDX, PALLD, FERMT2, NUP43, GMPS, PGAM1, SLC32A1, CLEC3A, PXDNL, GRHL1, ARID1B, TMC8, AADACL3, CHST1, ZNF492, ZNF367, ROBO1, CD3G, RWDD4, FZD10, KLF2, ATP2A2, C6orf62, ACTN2, TAFA1, COL3A1, USP28, EGR2, TMEM62, ADAMTSL3, ZNF804A, NCKAP5, DMRT1, NFIL3, RASGRF2, GATA6, UBXN4, ABCG4, ZNF24, ADAMTS1, NIBAN1, COL11A1, CDC14A, ZNF706, SCHIP1, VDAC2, CUL3, CDC27, CAMTA1, QRSL1, PCDH7, MOCS2, EBAG9, OTUD4, TEX2, RBM41, DSTYK, PAXIP1, BPY2, IBTK, SDR16C5, CD276, CEP128, P2RX7, HERPUD2, SOX11, ADPRS, ZNF776, LRCH1, CYLD, ADAMTSL1, LY6E, SUN1, DUSP5, GLRA1, ATG3, NIPBL, GOLGA8B, CDH10, SLX4, MOAP1, MACIR, PRKCE, ITGB1, UBE2Z, STRN3, PLP1, ZNF41, LIG4, MYO18A, GTF3C4, MPC1, ZNF586, PHAX, LRRC8D, MOB3A, DENND4B, SMAD6, DDX3X, PTPN12, FHL2, LIMA1, GID4, CD69, RBM10, EFR3A, UCHL5, BLTP1, EPC2, ANP32E, NEK7, DZIP1, ASPH, KLHL14, MKRN2, SYN3, HDAC9, DDX3Y, CUX1, WRNIP1, ARID5B, RMND5A, MAGEC2, RFX7, RSBN1, NPAS3, MTFMT, PREB, SCLT1, ANK3, UQCRB, C21orf91, BCL2L11, PDE1A, GAA, SAR1A, ZNF90, ZNF711, SMAD9, AIFM1, TMEM260, SATB1, UGT8, DNAJB9, RHPN2, GPATCH2L, ZC2HC1A, SH3BP5, HAPSTR1, PYGL, ZNF430, MAT2B, ADAM23, ZBED11, TCF21, GPR158, SMIM43, SLC25A24, PPP1R12C, TWF1, RIT1, VCF2, GOLGA3, EDEM1, GTF2A2, NECAP1, PGBD2, CALHM4, ATOSA, CDH19, ZNF385D, NEFM, NADK2, MAP7D3, PDZD2, TOB1, GRAMD2B, IBSP, FNDC3B, VSTM4, HNF1B, ARRDC3, STAM, ACTC1, TMPRSS11B, SYTL5, KBTBD3, QSER1, SLC25A16, MRPL17, RAP1B, IQGAP2, SIK1, GALNT7, CPLANE1, ATP5PB, LCOR, CD1D, NSG1, FAAH2, DMXL1, PTEN, DUSP10, SCRG1, CDCA7L, RNF187, TCFL5, TRHDE, CNTNAP3B, TENT2, SYT1, GGPS1, PTPRK, LRIG1, CDK16, RBM27, KLHDC9, ACSM2A, EIF2B3, SNRPN, PDE10A, DAB2IP, BCO2, CAPN7, NSMAF, CRB1, PCTP, TMSB15B, MORC3, TPPP, BCL11A, PCMTD1, CPEB3, STEAP2, JAKMIP1, TYW2, PLCL2, CDK17, HEXA, SLC25A45, SPATA18, WWP2, FGD4, CALD1, SOX4, RNF115, SAFB2, CAND1, RIC1, NLK, SETD5, EGR1, MYLK, MAP3K1, GRAMD1B, ATP7A, TACC2, KLHDC10, MSL1, DNAJC2, CYYR1, SENP6, ARMC1, TRAK1, SNAPC1, ENOX1, MCOLN2, MED19, AP1AR, C17orf58, SRPRB, UHRF2, ZNF431, RNF180, ERGIC2, SEC24A, SLC4A10, RPE, ITPRID1, GPR180, JHY, CD1C, NECAB3, LHFPL2, PHTF2, UGP2, PTPRD, HOXB13, SCUBE3, APPBP2, ZNF674, TGIF1, GPR137C, RGS1, FCHO2, FGF9, GAP43, ZDHHC2, ACADL, ITGAV, PSMD14, WDR27, ZNF595, COL1A2, NCOA6, SPATS2, PHF12, PLEKHG3, BRMS1L, EDNRB, SLC37A3, TFAP2E, NPFF, PIK3C2A, NF1, USP9Y, CHKA, ZFYVE21, ANO3, TNFRSF13B, TPM1, LDB2, TM2D2, TTC6, MIA3, DYRK2, PRY, UBE2E1, STEAP4, PCDH11X, SNAP47, KAT2B, HERC2, PAX9, SLC39A8, RPL15, SLC52A1, MINAR1, NEO1, C11orf24, CLEC12B, ATRX, ACAN, CSE1L, CCDC144A, GFPT2, CYTIP, CDKL4, RPS6KB1, RAB23, KIT, BCAT2, ABRAXAS2, USP45, UBE2W, DORIP1, MET, GLIPR1, EPG5, RPAP3, DPP10, CD2AP, BASP1, PLGLB2, DLST, HMGA2, PDCD6IP, CNDP1, TRIM6, FRY, HNMT, TRAPPC2, COL12A1, RSRC1, EDNRA, AFDN, TEF, TOB2, FIGNL1, RGS7BP, HSPA12B, MAP3K12, HACD3, NOX4, PLEKHA1, DMRTC1, ADGRB3, TLE1, PIKFYVE, BTG2, B3GALT2, ZNF506, TRIP11, PRDM15, NHLH2, ZCCHC2, DACT1, ZBED8, ST6GALNAC5, USP44, PRRC2C, ESRP1, UFD1, FOXN2, RBKS, YAF2, PHTF1, FHIP1B, CDK5RAP2, ALKAL2, WASL, TRIM33, PPP1R37, OSGEPL1, FNIP1, SPRR2B, PAIP1, RALGAPB, IQCH, GPALPP1, BPHL, MAP10, SNTB1, PDZRN4, PPIC, RUNX2, RNF11, SYNPO2, PDS5B, LRP1B, KRTCAP2, RRN3, PATJ, DUS2, THAP6, P2RY13, AGO3, HIPK3, OXR1, CBFB, PLS3, TAGAP, MTMR7, SOBP, CHD2, TCP11, SLC17A6, ABLIM2, SELENOT, EXOC3, APPL1, CLK3, TMEM242, SNX13, GOLGA4, CCNA1, WNT5A, GPR37, PPARG, ATP13A4, HOXB8, SPAG16, TMEM87A, UBE2QL1, SOCS6, KLF4, SUDS3, ADRA1A, KCNT2, OTUD6B, ATRNL1, SNX10, ELOA, UVRAG, NAAA, PTPRO, SERTAD3, MYCBP2, CIC, CTTNBP2, SLTM, ZNF98, RAD21, CNNM4, FAM9C, GPBP1L1, PPP1R3A, HIPK1, HAND2, MYLIP, KBTBD8, ZNF25, FKBP14, FAM133B, JOSD1, GGNBP2, ZSCAN26, SLC25A32, NEFH, CCDC186, NR4A3, CCT6A, MPDZ, ANKIB1, SAT1, MBOAT2, KIAA0825, MTMR9, PLEKHB2, BAK1, CHCHD10, HACL1, NRAS, TM4SF20, CXCL5, ZNF530, CRNKL1, MSR1, TSTD2, SCAF11, KLHL32, PCSK6, TMSB4Y, LRP8, CPEB2, SVIP, DIDO1, ASPN, TENT4A, XYLT2, AKAP5, PDHB, PGAM4, LGI2, NRK, HOXA11, PLPPR4, LPCAT2, DPY30, CHRM5, TBC1D8, SESN3, FAM120A, EVI5, GRIA4, SLC25A13, TRPC6, CHSY3, MTHFD1L, INSIG1, MAST3, CDKN1C, PELI1, MYO19, CNEP1R1, ANKRD46, ZNF224, LMBR1L, BSDC1, SOCS5, MPZL2, LAMP2, PTPRJ, FAM24A, PIGA, SYT4, PTPN22, ITPRID2, ZKSCAN3, ZC3H12A, TIA1, MRS2, CNOT6L, SLC39A6, P3H3, RGL2, DSC2, CCNE2, GON4L, PCDHB13, LRRC38, BTG1, CDK5R1, ATP8B1, MFSD1, SOSTDC1, DYNLT5, HECTD1, CHL1, SUZ12, FIGN, VPS4B, PER2, NEUROD4, HSBP1, ZNF658, NPC1, TMEM74, PITPNC1, BZW1, FBXW7, XKR9, ITGB3, SLC16A14, ATP6V1B2, SLC38A2, MAP2K4, SRPRA, DSC1, ITPR1, TRIM9, MATN2, RFFL, SIK3, SPINK5, ARMCX5, SPIN4, SGK3, NSF, CXXC5, NKX2-4, ENPP3, ITM2B, SH3D19, MS4A2, MIER3, ADCY3, CCSER2, ERAS, NUP37, ATP5MJ, TCAF2, SNX18, ABCC5, CHTOP, CNTNAP4, MARK1, PPP1R12A, DSCAML1, TTC17, RAB7A, CPEB4, TRIM36, TMEM267, SCN3A, RNF38, ZNF281, NAALADL2, KALRN, KLRF1, OR51E1, HS3ST5, FMR1, CEP164, AXDND1, MBLAC2, HCN2, IL36B, SMIM11, ERCC4, SPRYD4, COG3, EOMES, RPS6KA4, MMP10, TNPO1, IFNAR2, SLITRK5, LILRA1, ST13, VLDLR, PSG9, ITGA6, IKZF4, WDFY3, CAMK2A, RORB, TMEM220, RANBP17, PHC3, PCDH20, PHLDA1, ITGA5, MMD, RAB8B, MCU, FAM171B, ANO4, TMEM143, GPM6A, FXR1, CHST7, CNKSR2, ADH1B, ZBTB18

Column: IJC-137-2296-s012.xlsx-Total_gene_list_for_Venndiagram-U87MG_Protein_Profiling_adjusted_p-value_Benjamini_Hochberg__less_than_0_05
Caption: Supporting Information Table S3  Click here for additional data file
Genes (256): PIK3R1, TMLHE, SLC1A5, ARMC9, G6PD, PRKAR2B, AKT1, APMAP, CNN3, AKAP12, TKT, FHL3, DUSP3, AIP, COL7A1, CA5B, EHD2, LPP, CYB5A, RBP1, SOD1, DDAH2, PROCR, SUMF2, UGP2, CCAR2, TBC1D15, MXRA7, ALDH1A3, CARHSP1, GMDS, TIGAR, RNH1, RHEB, LMAN2L, COL12A1, CAST, PSPH, DPM3, TXNDC17, PAK1, CDK2, TRIM28, GLIPR2, CDK6, NFKB2, NOP16, FMR1, GSTO1, CDKN2C, NUDT9, COX20, GNPNAT1, PLA2G4A, PDE4D, MSRB3, KTN1, PSMG1, FERMT2, ADH7, DCLK1, NUDT4, PNPLA6, SLC25A33, HADHA, MYBBP1A, ISCA2, PBK, PDLIM5, B2M, DNAJB12, CBR1, DYSF, COLEC12, TCIRG1, MAP1B, MYOF, AKAP9, GSTA4, DSTN, SGCD, ARL2BP, FN1, CD9, HNRNPH2, GNAI3, SH3BP1, MTHFD2, AMPD3, ATP1B3, NQO1, PIGS, HSPG2, DGLUCY, UQCRB, BOLA2, PIGT, FAM50A, THEM6, PIK3R4, YWHAQ, EMD, TUBA4A, UROD, RCC1, UCHL1, COX4I1, GPC1, IDE, SZRD1, PGAM1, JAGN1, FTL, CHM, GSTK1, SYNGR2, LGALS1, SEC14L2, APRT, DST, ARMC10, PEA15, SLIRP, PALLD, CRYZ, CRABP1, GALK1, GALE, IGF2BP1, H1-0, ACADL, ANKH, REEP5, CHMP1A, NMI, H2AZ1, PDHX, ACADVL, PODXL, NT5C2, DCTD, ATAD3A, TGOLN2, MYH9, PIK3C3, PITHD1, ANXA1, YAP1, SFXN1, AP2A2, AP1S1, PSME3, XDH, RARS1, GSDMD, NEDD4, SRP9, EFHD2, DHRS7, STMN1, AKT2, NEK7, TXLNA, COL6A3, ACAA2, ITGB1, RRM2, PCBP3, PLOD1, XRCC5, MYH14, TECR, SH3BGRL3, RPA2, NTMT1, CKAP5, TESC, MRPL53, AK5, SSBP1, YARS1, EPS8L2, PLCXD3, ACYP2, PFDN5, TPPP3, MROH1, LYPLA2, NAT10, STMN2, EPRS1, CLTB, ESYT1, ELAVL2, XRCC6, HMGCL, PRPH, RANBP1, PRKDC, PNP, TBCD, CPNE2, RBM4, LRPPRC, ITGA3, PPP3CA, HEXB, NUDT5, ITGA5, TBC1D8B, PLS3, FYCO1, MAPRE1, PCMT1, PIK3CB, CD44, SRM, CSRP2, PIK3R2, SMC4, APBB2, PLXNB2, STUB1, PMVK, GGH, BLVRB, EIF2B2, COL1A2, BAG5, NIPSNAP3A, NCAM1, EPB41L2, HACL2, PITPNA, ANXA5, ACSL4, HNRNPH3, CYP51A1, PDLIM7, DNAJB1, KIF5C, SLC25A24, NUDC, HSD17B8, ACLY, VWA5A, CTSC, HACD3, RTN3, ECE1, TMEM33, MYO1D, GPT2, GK, ANXA8, SPECC1

Column: IJC-137-2296-s015.xlsx-JAK_STAT_signaling-Standard_name
Caption: Supporting Information Table S6  Click here for additional data file
Genes (155): AKT1, SPRY4, CNTF, PIK3CA, GRB2, IFNW1, IL21R, IFNA6, SOS2, IL9, IL7R, SPRY1, AKT3, IFNGR2, IFNK, CTF1, IFNAR1, IL3, CBLB, IL12RB2, PIM1, IFNA10, STAT5B, IL22, IL2RG, SPRY2, JAK1, IL10, EP300, IFNA17, IFNLR1, IL15RA, EPO, IL2RA, SPRY3, PIAS1, STAT1, SPRED2, AKT2, SPRED1, IL6ST, IL20, MYC, CSF2, IL4, SOCS3, IL15, LIF, IFNA8, IL5, IL12A, PIK3CB, CLCF1, STAT5A, IFNL1, STAT6, IL13RA1, CSF3R, IL23R, SOCS7, CBLC, GH2, CISH, IL22RA2, PIAS4, IFNA1, IL13, SOCS4, LIFR, IL12RB1, IL7, CBL, JAK2, STAT4, GHR, IFNA21, STAM2, CCND3, OSM, IL2, IL11RA, IL2RB, MPL, IL26, PIK3R5, IFNG, PTPN11, TSLP, PIK3CG, IL9R, BCL2L1, IFNA13, LEPR, CCND2, CNTFR, IL22RA1, IL19, IFNAR2, IL6, IL23A, IL11, PIAS3, IFNA7, PIAS2, PRLR, IFNA5, IL13RA2, PIK3CD, GH1, SOCS2, IL5RA, LEP, IL20RB, IFNL2, EPOR, PIK3R3, CCND1, SOS1, CSF2RA, PIK3R2, SOCS1, CRLF2, CSF3, IFNGR1, STAT2, IRF9, IL6R, PIK3R1, JAK3, IL10RA, PTPN6, IL3RA, IL21, IFNA2, IL10RB, SOCS5, IFNB1, IL20RA, CSH1, CSF2RB, IFNA16, IL24, TYK2, OSMR, TPO, IFNE, IFNL3, IFNA4, STAT3, STAM, CREBBP, PRL, IL4R, IFNA14, IL12B

Column: IJC-137-2296-s015.xlsx-AKT_signaling-Standard_name
Caption: Supporting Information Table S6  Click here for additional data file
Genes (22): HSP90AA1, RELA, NFKBIA, PIK3R1, IKBKG, NFKB1, IKBKB, GH1, PIK3CA, AKT1, PPP2CA, FOXO1, FOXO3, FASLG, CASP9, CHUK, FOXO4, PDPK1, BAD, YWHAH, GHR, PIK3CG

Column: IJC-137-2296-s015.xlsx-Pip_signaling_system-Standard_name
Caption: Supporting Information Table S6  Click here for additional data file
Genes (76): PLCE1, CDIPT, DGKQ, ITPR3, ITPK1, PIP4K2A, CALM2, CALML5, ITPKA, CALM1, PIK3R5, DGKG, DGKE, PLCG1, PIK3C2A, SYNJ1, PTEN, PLCD3, PIK3R3, PLCD1, INPP4B, PI4KB, PIP5K1A, PIP4K2C, PIK3CG, PIKFYVE, CALML6, PIP5K1C, ITPR2, PLCB4, CDS2, PIK3C2B, INPP5E, DGKA, PRKCA, PLCD4, INPP5K, PLCB1, DGKB, CDS1, PIK3R1, INPP5B, IMPA2, INPP5D, PIK3CA, DGKI, PLCG2, DGKD, PLCB2, PRKCB, INPP5J, PLCB3, INPP4A, INPPL1, PLCZ1, PIK3R2, IMPA1, ITPKB, ITPR1, INPP5A, CALM3, PIP4K2B, DGKZ, IPPK, PIK3C3, PIP5K1B, INPP1, PRKCG, PIK3C2G, SYNJ2, PIK3CB, PIK3CD, DGKH, OCRL, PI4KA, CALML3

Column: IJC-137-2296-s015.xlsx-PTDINS_Pathway-Standard_name
Caption: Supporting Information Table S6  Click here for additional data file
Genes (23): BTK, PRKCZ, PFKM, VAV2, RAC1, AKT1, AP2M1, PFKL, RAB5A, RPS6KB1, PDPK1, AP2A1, GSK3B, EEA1, BAD, LYN, GSK3A, PRKCE, PFKP, ARF1, PLCG1, JAG1, ARHGEF2

Column: IJC-137-2296.nxml--Unnamed_0
Caption: Several of the suppressed proteins were associated with PI3K/AKT signaling (Table **1**)  List of suppressed proteins upon over‐expression of the miR‐302/367 cluster in U87MG cells (p values < 0.005)GeneACADLCDKN2CPLA2G4APAK1AKT1FN1NEDD4PIK3C3PIK3CBPIK3R1PIK3R2PIK3R4XDHHSD17B8ANKHAPBB2CHMCRABP1CSRP2CYP51A1EPS8L2FHL3GSTA4MYO1DNCAM1PDLIM5
Genes (26): CHM, ANKH, NCAM1, PIK3R4, NEDD4, GSTA4, CDKN2C, FN1, ACADL, AKT1, FHL3, HSD17B8, PDLIM5, PIK3C3, CYP51A1, PIK3R1, CRABP1, EPS8L2, PIK3R2, PIK3CB, XDH, PAK1, APBB2, PLA2G4A, MYO1D, CSRP2

Column: IJC-137-2296-s014.xlsx-G-CIMP_Genes-Standard_name
Caption: Supporting Information Table S5  Click here for additional data file
Genes (50): FLNC, LGALS8, EPHX2, CCNA1, CHI3L1, CHST6, FKBP5, ITGBL1, BIRC3, B3GNT5, G0S2, CNMD, PAMR1, CTHRC1, GJB2, LDHA, RAB36, SPON2, TTC12, SEL1L3, JHY, MTARC2, PDPN, RBP1, FABP5, TRIP4, TOM1L1, SLC39A12, FZD6, ACSS3, CA3, FMOD, NMNAT3, CABCOCO1, OCIAD2, FAM221A, F3, RARRES1, MMP9, DYNLT5, ARMC3, LGALS3, RARRES2, CRYGD, SLC25A20, SEMA3E, CHRDL2, SLC35G2, CBR1, AQP5

Column: IJC-137-2296-s014.xlsx-Verhaak_Classic-Standard_name
Caption: Supporting Information Table S5  Click here for additional data file
Genes (204): JUND, MCC, ARHGAP24, SEMA3C, CDK6, OAZ3, NR4A3, EPB41L3, RASGRP1, SPPL2B, MBP, ARHGEF18, QTRT1, NANOS1, EXTL3, CREB5, HOXD1, PRPF31, DEPTOR, LAMB2, CUTC, ZNF419, FBXL2, R3HCC1L, ZNF112, ZNF671, B3GALT1, ZNF235, EYA2, RGS12, RPS6KA6, NES, ARHGAP28, UAP1, NOTCH3, TPM3, ACSL3, ATP10B, RFX2, PARP8, SH3GL2, PRKD2, SGK3, IRS2, ARAP3, ZYX, CLIP2, CACTIN, ZFHX4, ZNF446, KCNF1, PPFIA2, SGCD, LRFN3, TMEM259, TBX2, ZNF134, CDC42, SPOCK1, BASP1, SPRY2, VAV3, SLC16A7, FHIT, SLC29A3, KLHDC8A, SHTN1, NPEPL1, BLM, LFNG, PIGP, RABGAP1L, SMO, GSTO1, UCP2, TRMT1L, TLE2, PCSK6, NOS2, ANKS1B, SLC6A9, ABCD2, MS4A4A, REPS2, MAGEH1, FZD3, PDGFA, EDIL3, MAB21L1, FZR1, TCEAL2, KLHL25, PPA1, TGIF2, RBM42, ACSL1, SLC12A4, RGS6, FBXO17, ELMO1, CYTH1, ACTR1A, POFUT1, VPS16, RBCK1, HPRT1, CST3, ARRB1, GLG1, LMO2, CAMK2B, AKT2, GLI2, DOCK5, ADAM19, KLHL4, DYNC1I1, TMEM161A, TDRKH, ABCG1, PDE3B, EVI2A, SEMA6A, CDH4, TRIB2, JAG1, LHFPL6, CHERP, TLR4, POPDC3, GNG7, BCAS1, MEIS1, UNC45A, WSCD1, EGFR, PLEKHA4, CYRIB, NPAS3, ACSBG1, MYOT, ACSL4, ATRNL1, PLCL1, BEST1, ARAP2, SARS2, CDH2, CDH6, GNAI1, EPB41, PAIP2B, MSRB2, LAMA5, ZNF471, GAS1, HS3ST3B1, SEMA6D, SH3GL3, SAR1A, PTPN21, POLRMT, SCAMP4, SEMA4D, MYO5C, ZNF227, ENPP2, POMT2, ENPP4, FGFR3, FGF13, ZNF20, ZNF45, SLC4A4, MEOX2, ITGB8, DSC2, SOX9, AGTPBP1, ZNF211, DAG1, SLC31A2, ITGA7, DENND2A, PLCG1, MMD, APBA3, PTPRA, TYK2, ELOVL2, MLC1, ERCC2, ZNF264, SOCS2, SIPA1L1, MEGF8, PEPD, SLC6A11, DMWD, FRMD4A, SHOX2, FOLR2, FA2H, CRTAC1
